Gene lists read by software from the paper's tables and supplementary files (Rummagene). Names were converted to human gene symbols, whatever the organism studied; row order is not kept.

Genes (150): DNMT3L, MRS2, PRPS2, CYTH1, GZMB, MEOX2, CBS, NARS1, PDCL3, CALB1, MT2A, MGST1, TEAD4, MCL1, FBP1, WBP11, TIGAR, FASTKD4, PLS3, ATP5F1C, EIF4A1, HM13, HUS1, DPPA4, MT1G, PSMB3, GLDC, CR1, HSD17B4, GAPDH, WARS1, VSNL1, NDUFB11, CAMP, NLRP2, PRDX1, RPL18A, ZNF589, RBM3, DMD, CAP1, SEMA6A, ZNF684, WDHD1, PRDX3, PLIN2, MAN1C1, SRSF3, UPP1, HLA-B, SRSF7, COX11, OR11H2, CDC16, ACTG1, PFN1, PSME3, UTP6, ADORA2B, FLVCR1, RTCB, HMGN4, FKBP4, TMPO, CD9, UBE2C, ATG4B, PNRC2, ATIC, MAP2K1, TEAD2, NANOG, MTHFD1, MRPL18, TPI1, UQCRH, MT1H, IFITM1, LRRC47, JARID2, CCL26, AASS, LDHA, CCDC80, SMS, RPL28, XPO1, PITPNC1, LST1, ASH2L, MT1E, ZNF195, CNBP, HLA-F, MT1F, HESX1, IFITM3, MT1A, RAD51AP1, ATP5F1B, ERVH48-1, PSMD10, NDUFA9, APEH, DCPH1, ZNF79, MRPL37, TPST2, ZNF432, PROM1, MRPS23, NDUFAB1, NUDC, PIM2, INA, CBR3, BCAT1, EPPK1, YARS2, ZNF816, TERF1, ZBTB2, PAICS, POU5F1, FABP5, MID1, MT1X, ZNF107, BFSP2, PRIM2, ATP12A, PRDM14, COQ3, FRAT2, NCEH1, MRPL15, ZNF138, EEF2, GDF3, CSNK2B, EIF6, DNMT3B, NLRP7, PGK1, SUCLA2, EIF3C, SLC25A16, RRAS2, RPL6, GAL
Column: 13287_2022_2913_MOESM2_ESM.xlsx-工作表2-Supplementary_Table_1_The_26_stem_gene_sets_acquired_from_StemChecker_database
Caption: Firstly, we recruited **2**  Additional file 2. Table S1. The twenty-six stem gene sets acquired from StemChecker database to identify colorectal cancer subtype

Genes (618): MYO10, CIB2, SCG3, P3H3, NFE2L3, B4GALNT4, SORL1, WDHD1, MGST1, TGIF2, UBE2C, TCF7L1, PHB1, CTNNBIP1, RPS10, MT1M, ZFP82, SACK1H, RLIM, OSBPL6, CTNNA1, PSMB6, RPL22, GMNN, ATIC, SESN2, GPR19, DPY30, TNNI3, NDUFA13, SPRY2, SLC2A1, FZD7, ARID3B, PNPLA4, CNKSR1, ZNF578, ERBB2, ZNF697, FGFR3, OTX2, INAVA, BMPR1A, PSRC1, NUCKS1, PPIA, TMEM50B, KAT8, NUAK1, HNRNPAB, RPSA, GGT5, COA1, IGSF3, CDCA7, PTK7, RASGEF1A, CP, SNRPN, ZNF496, SLC3A2, RNF175, NDUFA1, DNMT3A, ZNF829, FAM241B, NAV2, HESX1, CASP3, MRPL11, AP1M2, RBM47, ARHGEF16, MRPS16, PTPRF, SNX27, IFITM1, ZNF281, TEAD2, SERPINB9, CTH, BPTF, APOB, ZSCAN26, GLI1, PTPRS, PLAAT3, BIRC5, GABRA1, PAICS, SPRY4, SCGB3A2, IMPA2, WBP1, ATP5IF1, ETV4, C1GALT1, DPPA4, RRAS2, MYBL2, RAB34, PFKFB4, EFNA2, FLVCR1, NLN, ENHO, RFC3, ENO2, GPRC5B, SOX13, SLC39A1, ST8SIA1, ZNF232, PAK1, ADGRL2, LOXL2, RNF41, CDCA5, CAPZA2, MTARC1, SSBP3, ANKS6, NXN, PDPN, EHD3, KCNQ2, SLCO1A2, DHX33, LBH, BOLA2, CACNA2D2, LARS1, GABARAPL1, ZIK1, CCL2, MLF2, VASH2, ARL6IP1, GCSH, EPCAM, WFDC2, PTTG1, CALU, FGFR1, PAIP2B, PFN1, DMKN, MRPL15, ZNF217, TIMM17B, ZNF398, ITM2C, NLRP2, TSPAN33, PLN, EFR3B, EIF1, SRSF10, CDH1, AUTS2, TSR2, UNC13A, KMT5B, WRNIP1, MTMR9, RBMX, ZNRF3, RBPMS2, IGDCC3, SLC16A1, MYCL, TRAF4, LDHD, MACC1, FNBP1L, DMAC1, GCHFR, INTU, SFTPC, DSP, MTHFD2, FAXC, DCP2, BICD1, NLGN4X, OLFM1, VCAN, JADE1, CDC25A, CD276, NOTCH3, SOX4, NR2F6, KRTCAP3, HELLS, MAP3K5, TALDO1, SYT6, ZFR2, ZNF473, CCNC, LSM12, PRELID1, GUCA1A, ZNF423, KPNA2, ST6GAL1, SELENON, CSRP2, NEFL, SPON1, AP1S2, TRNP1, HACD3, CPXM1, SH2D2A, BAK1, PRPS1, TDG, M6PR, KDM4A, KALRN, PRKAB2, CLDN10, BCAT1, POU5F1, SLC29A1, F2RL1, NOPCHAP1, GSTP1, GABRB3, RCC2, GPC4, FGF12, PROM1, TMSB15B, LRATD2, RYBP, ICMT, NAP1L1, MBD2, ATP5PD, PXDN, B4GALNT3, PLS3, TERF1, VAV2, MDN1, E2F5, CYP2S1, PBX1, LIMD2, TSPAN6, NTHL1, HOOK1, ARL2, PRMT1, OGDHL, ZMYM3, ISX, LYPLA2, BTF3L4, CACHD1, RAMP2, JCHAIN, SLC25A11, TOMM40, MCAM, MRPL12, FOXA3, CXADR, DPH6, HEY2, DCLK1, HAPLN4, TEAD4, NEDD4L, MYH10, MTF2, GLDC, GJA1, STK35, BMP7, MED28, PCNA, AURKB, DIDO1, TAC3, HTR2A, PPP1R1A, THY1, FOXD3, CDH3, FCER1G, MAGED4, NME2, RALY, FUBP1, CLDN7, ADA2, MRPS34, KLK8, PSMB2, GPC3, SET, PRSS8, KYAT1, CDIP1, POSTN, PTMS, BTC, PLD2, CBS, ACHE, PRKX, ATXN10, EDIL3, TFAP2C, LDB3, FAM124A, ACSS3, SEMA4C, PLCXD1, LIN28B, TNFRSF8, GFPT2, PPP2R1B, RAP1GAP2, DNAH11, CDK16, TENT5B, LPCAT1, PIN4, NBPF15, ZBTB39, FABP5, TNC, PTAR1, RASL11B, GLI2, WDR72, DUSP16, TRIAP1, EYA4, ABCB7, LEFTY2, HIP1, POP7, SNRPB, HNRNPU, FKBP4, PFAS, THOP1, APOC1, LAPTM4B, KRT8, FGF18, NES, SCHIP1, DCPH1, BCL9, ERBB3, PPM1H, JARID2, B3GAT1, SEPHS1, H3-3A, REST, GLI3, RHNO1, MT1F, PELI1, FLAD1, TESMIN, RPS21, SNRPF, SEZ6L2, N4BP3, CPA3, COXFA4, LMNB1, SDC4, RNASEH2A, CRMP1, RPA3, FGFR2, INPP5F, GPR27, CHCHD1, MALSU1, TLE1, SEMA6A, KPNA6, MT1X, YARS1, HSD17B4, SALL2, RAB3B, MTA3, CD200, PGM5, KDM2B, PSMA2, GPM6B, PRDX5, STC2, PMAIP1, MBL2, LYPLA1, HMGA1, IGFBPL1, LSM7, CRISPLD1, RUMY2, TMEM132A, PMEL, MLEC, MCM4, MSH2, CRYM, MRPS26, MSL1, CAP2, SEC61A2, ALDH7A1, MED22, CCNF, ZIC2, DLG3, FBXO2, PGD, LUM, CDC6, ADD2, STK17A, COX7C, TTC19, PIF1, HYCC1, PTMA, HIC2, BASP1, SERBP1, LITAF, RPS3, HMGB3, SLC2A3, KIF26A, BBC3, DNAAF10, SLC25A6, KRAS, CDC14B, SACK1D, SC5D, GRAMD1A, PRR5, PPT2, SERPINB8, PTBP1, POLR3G, SOX2, NASP, NOP10, APEH, CKS1B, ACVR2B, TGFB2, BRWD1, STK26, SCG5, PCDH1, IGF2BP1, MT1H, MFAP2, COX6B1, SHISA5, PRDX1, AXIN2, ORC1, NUDT1, ZNF589, CNIH4, MYCN, HSD17B2, FZD8, CCND2, PTPRZ1, VPS25, DSG2, PIPOX, NTS, NELFB, TDRP, DNMT3B, SOCS1, PTPRU, PTPRN, PKIB, SSR4, AKIRIN1, EPB41, EXOSC7, GRB7, POLR2H, MAP7D3, SERPINH1, CRABP1, TMEFF1, RPS19, JPT2, PRICKLE1, HSBP1, CHEK2, PARP1, CRABP2, MCM2, SHF, NLE1, GAP43, NECTIN2, MCM3, GAL, NRBP1, SLC39A10, ERRFI1, EPHA1, ATP5MC3, BAX, CD24, KRT19, MED14, UGP2, LARS2, KNOP1, POLR3K, UNC5B, PPIH, PLEKHA8, TBCD, WNK2, MAPK1, ZNF286A, SPINT1, MDK, FGFR4, PBX3, LRRN1, DNAJB6, FGF2, HSPE1, HMGCR, IGF2BP2, MLLT11, NDUFAB1, ETV1, LAGE3, ZMYND8, CCNE1, SCNN1A, SCAMP5, ALKBH7, GGT7, MRPS21, PALM2AKAP2, SAPCD2, IRX2, YWHAG, EIF2S3, SLC6A6, CNTNAP2, GID8, CALB1, SNX24, UCHL1, MID1, EIF4EBP1, PRIM2, SKA3, HINT1, PPAT, PRDX2, NDUFB11, MRS2, SLC25A29, PHB2, RBPMS, RRP9, NUDT15, CAPG, SBK1, RNF149, NDUFS5, KIF3C, APOE, GNPDA1, SINHCAF, ZC4H2, RPS6KA1, PDGFA, GLT1D1, METTL13, ZDHHC18, POGLUT2, PUDP, TCEA1, TBC1D16, PIM1, CITED4, TMEM169, MON1B, SMS, ZDHHC5, EIF3K, SPINT2, HK1, TPM1, LMNB2
Column: 13287_2022_2913_MOESM2_ESM.xlsx-工作表2-Unnamed_1
Caption: Firstly, we recruited **2**  Additional file 2. Table S1. The twenty-six stem gene sets acquired from StemChecker database to identify colorectal cancer subtype

Genes (968): CTPS2, GEMIN4, CHORDC1, SEC22C, XRCC5, NOP16, POLR1G, ALPL, RUVBL1, GJA1, CHD1, NOP10, GYG2, NUP62, TNPO3, NME1, DLAT, OIP5, ITPR3, FKBP3, FARSB, OCLN, BUB3, KIF2C, GINS4, LMNB2, EIF4A1, LCK, POU2F1, LARS1, LINGO1, CCKBR, CST1, KIF5C, GULP1, PTTG1, RABGAP1L, MEST, UGT8, FEZ1, KIF23, WDR3, BMAL2, GCLC, LYAR, MTA3, TDRP, CRYM, ANKHD1, COX6A1, ZNF518A, ENAH, PNISR, GRPR, SCLY, CDCA7, ZBTB3, RUMY1, NTHL1, MARVELD2, JPT2, ZFP42, EXTL2, NUDT5, SERPINB9, NAP1L2, M6PR, RCC1L, MCM10, GALNT1, SLC16A1, TPX2, SOX2, AARS1, DIAPH2, CTCF, USP1, CBX5, HESX1, PPP1R1A, C1QBP, CNTNAP2, THEMIS2, GALNT12, NMRK2, SNRPD3, ZIC2, CDYL, RPS2, IFI30, CNOT11, MAP7, SINHCAF, INTS2, CKS1B, EXOSC7, IMPDH2, H4C12, ASPM, LEFTY1, FOXA3, FRAS1, MYEF2, DLGAP5, DUSP16, PAICS, NDUFAF7, SRRM1, OGA, FRAT2, CENPN, KLKB1, IMPA1, MTHFD1, PUS1, SRP72, PLP1, VANGL2, CAPRIN2, MCM3, ETV4, PSMA3, RBM14, TXLNG, PMAIP1, SEPHS1, ROR1, BST2, MYC, EOGT, NUBP1, ADSL, MBD2, TEAD4, SSBP1, NLGN4Y, MCM2, PPP2R1B, FZD5, RRM1, RSL24D1, PRDM14, BCOR, NSD1, KRT18, LPAR4, ADD2, PPAT, ATP1B3, MAP4K1, NAP1L3, TNNI3, FGFR4, GLI2, SERBP1, TERF1, RARRES2, ZNF331, TK1, AGL, CDC20, CTSV, TRIM14, NUP205, GABRA1, HNRNPAB, TMEM131L, KCTD14, CD24, IDO1, PRKCB, DUT, SERPINH1, MYL7, ENPP1, NOLC1, FOXO1, SLC29A1, NEFL, RAD51AP1, OBI1, DHX9, GAL, MATR3, LRRC8B, GALNT17, SORL1, SNRPA, DCAF13, IL17RD, NUDT1, ARHGAP19, SLC5A6, PNN, CHST8, MYB, HDAC2, DNA2, CXCL12, MRE11, BICD1, MSH6, EPHA1, SNRPF, ABRACL, NASP, PMEL, CCNA2, NR2C2AP, SLC39A10, LRTM1, MATK, DNTTIP2, ADGRG2, G3BP2, KRR1, RAB3B, FSD1, TENT5B, CHEK1, GPC4, HNRNPL, CCM2L, KNTC1, XPO1, ALDH7A1, NUDT15, FABP5, UNC5D, BRAF, DPPA4, NTS, SENP3, ELOVL6, TAF4B, FBXO5, LDB2, CENPA, PITPNC1, EXOSC9, YTHDF2, NUP107, TOP2A, PAWR, ID1, THY1, INTS13, KRT8, ARF3, PRKAA2, ZNF281, TPD52, FUBP1, DSP, JMY, SALL2, MRPL37, GRTP1, CKS2, DTYMK, NUDT21, THYN1, TIMP4, DPH5, SFRP2, AK3, E2F5, ZNF267, LMNB1, UBE2C, ITGB5, HSPA4, CKAP2, HPS3, PYCR2, MAT2B, NLGN4X, PLPP1, NODAL, EIF4E, KCNS3, CSE1L, POLA1, CALB1, ADAM23, HLTF, MT1X, BMPR1A, LRP8, MCM5, TARS1, MRPS9, NPM3, EIF2S1, RPL6, EIF5B, KDM2B, SS18L2, HSPA14, NPM1, RPLP0, PRDX2, PTPN2, CDC25A, PNMT, RNASEH2A, LSM5, METAP1, TUBA4A, IGDCC3, SOX3, ZNF273, MGST1, DKC1, BRIX1, CENPU, MYO19, TMPO, TET1, RNF138, SRSF7, CENPH, RECQL, DCP2, HSD11B2, TPM1, TMX1, FOXD3, CCNC, ZNF195, SACS, IPO9, PRPS1, CENPV, EIF3B, CD9, GAP43, TTF2, USP44, HSPE1, PLAAT3, DPP3, CENPF, LSR, WDR4, CENPK, ZNF567, ZMYM2, SLC1A5, MFAP3L, NAP1L1, FGFR3, MAD2L2, NUSAP1, NME2, CTH, NANOG, RRP1B, TRIM24, SCG3, AFP, UACA, FEN1, RPRM, SEMA4C, CASP3, JARID2, DARS2, HEY2, NECTIN3, CDA, PIF1, TACC3, DDX25, MCL1, LYPLA1, TCF7L1, UCHL1, GMFB, EIF1AX, CCL26, PLA2G3, DIDO1, SEMA3A, UBA2, RPF2, RRAS2, HIKESHI, MT1F, PIM2, ABHD17B, MLLT10, RBBP8, API5, TOX3, ECT2, HAUS6, NLN, LUC7L3, CA11, SCNN1A, LSM7, GDF3, MRPL11, TRIM22, KIFC2, OTX2, H2AX, EOMES, ACVR2B, CHST4, RPS19, ITGA6, FAR2, PLCB3, ZNF43, NDC80, RFC2, POLR1B, DNAAF2, PROM1, NUP37, POLR3K, PKP4, ATIC, LGR4, ACTC1, PLCL2, CHGA, BMP7, EGLN3, PRKCI, RPL4, SMS, FGFR1, SRSF11, IGF2BP2, MCM7, EPB41L4B, PPM1B, KIF20A, TIPIN, NPTX2, AUTS2, USP28, PAXIP1, PSMA2, BLM, PIM1, SET, FOXN3, NCAPG2, NAMPT, PRKX, FANCL, PHIP, PCDH1, ASS1, DNAJB6, DDX18, TASOR2, DEK, AMMECR1, RFC3, ARHGAP45, AP1S2, AKAP1, SYT6, MTIF2, CXADR, MAN2A1, HNRNPA1, MIS18A, RMI1, RRM2, CABLES1, AASS, COQ3, FANCG, RFC4, CRKL, POLE2, PFN1, PASK, CACNA2D3, NUFIP1, CDC7, WDHD1, TFAP2C, ILF3, BMP2K, RET, NFE2L3, GABRB3, SFRP1, GNL3, BOP1, HMMR, PBX1, CARHSP1, ARHGAP8, ITSN1, PWP2, KIF1A, PPP1CC, DCPH1, IFITM1, SLC25A29, ANAPC1, DPYSL3, GABRA5, AP1M2, ANKRD10, GFPT2, MDN1, MRPL15, MRPL12, TCEA1, TMEFF1, TOMM40, EPCAM, BRWD1, NIFK, SNRPA1, HACL1, CNMD, LRIG1, PAK1, GNG4, NUCLEOLIN, IQGAP2, PCNA, HSP90B1, JADE1, GNL2, SMPDL3B, STRBP, TNFRSF8, FAM131B, SLC38A1, PDE9A, GART, GPRC5B, HMGB3, B3GAT1, ORC3, VSNL1, NUP35, B3GNT7, PDPN, HMGN2, CCT8, CIB2, PTK7, DSG2, CLDN10, FZD7, SH2B3, CHAF1A, CADPS2, ICE2, POU5F1, LGALS1, ZNF638, IRX2, DCLK1, CTSC, ZNF614, COL18A1, ARFGEF1, PPP6R3, COBL, CEP44, RPL39L, MT1H, ENO2, NUCKS1, CNIH4, PRDX1, PFAS, MMP1, PTPRZ1, EEF1E1, ADM, IPO5, ZNF107, COA7, CYP2S1, RLIM, IGFBP2, ORC2, SNRPN, UGP2, METTL3, CACHD1, AURKB, LAPTM4B, SLC7A3, OSBPL9, EPHX3, CD2AP, PDCD2, PSTK, CBX3, SORD, LSM6, ZNF257, RAD54B, GAD1, CHST7, CD200, HMBS, ZNF770, SYNGR3, SALL1, MCM4, ETV1, RPS24, DLG3, PLS3, BPTF, GPR19, APBB2, HAUS1, RGMA, CNOT7, MRPL1, CRABP1, ESF1, YBX2, LIN28A, EIF3A, HSD17B4, MEGF8, MASTL, BUB1, BCCIP, GLDC, NAE1, TTK, HELLS, NIPSNAP1, NOCT, ZNF589, BUB1B, HOOK1, SLC29A2, SCGB3A2, SNRPD2, HERC5, SNRNP40, GPM6B, MYO5C, HTR1D, APEX1, HSPD1, MAT2A, ACTN3, PPP1R16B, KCNN2, TUBB6, SACK1D, WWC2, MND1, MYBL2, SKIL, MYRIP, EEF1A1, HMGA1, STC1, SWAP70, TRERF1, TNPO1, BCAT1, PRKCQ, ADAM19, ORC1, ZNF117, ZIC3, EXOC2, CDH1, CDH6, SOX11, ATXN7L1, USP9Y, ZNF146, ABCE1, ROBO1, SPAG5, PIPOX, RPA3, USO1, IGF2BP3, RBPMS2, CDT1, CDCA5, ZNF93, HAUS4, CCNB1, VENTX, GCSH, USP9X, BIRC5, ZSCAN10, PLK4, PCLAF, GNPTAB, PRODH, SYNC, DPYSL5, CKAP5, FNBP1L, MYCN, USP46, EIF4EBP1, PPTC7, NR6A1, LRRN1, RAD51, SPRY1, RBM39, KCNK5, AKIRIN1, HSPA9, RNF125, CENPE, PIAS2, RAP1GAP2, SMC2, RBBP6, RPL7, CEBPZ, IGF2BP1, EIF3H, BAX, DESI2, FGF13, CLIC4, CBS, EPRS1, PKD2, RNF41, FIGNL1, CHEK2, PRKDC, CHAF1B, RBM28, AZIN1, PARP1, SIRT1, SLC7A8, NUP160, KIF4A, RIF1, IMPA2, LIG1, TTC19, KCNQ2, CDC6, MIS18BP1, MTF2, NUP54, CCAR1, NIPBL, GLS2, SLC4A11, BCL2L12, CALU, CRMP1, SALL4, TRIM2, VBP1, CSRP2, FAM124A, TNNT1, ATP1A2, ADGRL2, ATE1, PLS1, MED30, SUPT16H, SSB, MGME1, MRPL42, BZW1, PODXL, CLDN6, VRK1, KPNA2, PGM1, FGF2, POLR2D, NOC3L, GLMN, USP32, ADA2, AGPS, PRPF40A, HOMER1, KAT7, LARGE2, ARL5B, PSIP1, DNMT3B, GPR160, RNMT, MRPS30, CLDN7, CRIPTO, FCHO1, ADNP, DDX46, GMNN, MFGE8, RRP9, DMKN, GRB14, VRTN, ENHO, IDH1, NOVA1, SF3A1, LARP7, DDX21, F2RL1, PSME3, RGS17, CRLF1, RPL12, DHFR, DHFR2, FKBP5, CER1, LARS2, KRTCAP3, TFRC, LEFTY2, MAK16, COCH, EFS, OLFM1, PGK1, RRS1, ST6GAL1, RBPJ, DNMT3A, ZNF398, ERBB2, HIP1, PFDN4, PANK2, CTBP2, ADCY2, PPP2R2B, PALD1, SLC3A2, POLD1, ANK2, UNG, CYP26A1, NECAB1, NFYB, SEMA6A, SLC2A3, SEMA5B, CISD1, SRSF1, ACTA1, TAF9B, UTF1, RASL11B, HASPIN, HMGB2, CENPQ, GNAL, WFDC2, ZNF48, GTF2E1, FXR1, UTP20, PDE6G, PRIM2, RRP15, DSCC1, FKBP1B, MSH2, DDIAS, WDR12, SLC13A3, DNAJC2, G3BP1, GJC1, MED14, MRS2, MFAP2, TKT, LUC7L, PLPP2, RFC5, PTPRG, TFAM, HAS3, ANOS1, CRABP2, UQCRH, NMU, TMEM121B, SNTB1, NCAPH, IPO7, NAA15, THOC1, POLR3G, UGGT1, METTL8, CCT5, EXOSC5, TRIM36, SALL3, NDUFAF4, TUBB, PTBP1, PIK3CB, MTARC1, GINS2, RCC2, PUM3, SPRY4, HSPA8, NUP88, SMARCA5, PRIM1, LGALS8, MARVELD3, MCM6, NOP56, EXOSC2, EIF3E, MMP25, SLC6A8, DEPDC1B, HNRNPU, PITX2, TGS1, RPL24, BEND3, MAL2, MICB, PAK1IP1, UTP18, TPM3, OAZ2, JMJD1C, NLRP2, PIGW, DHX29, ZSCAN18, GRB7, TIA1, AMD1, SKP2, UBA3, PDK1, MYO10, KLHL7, COXFA4, MTHFD2, SMC6
Column: 13287_2022_2913_MOESM2_ESM.xlsx-工作表2-Unnamed_2
Caption: Firstly, we recruited **2**  Additional file 2. Table S1. The twenty-six stem gene sets acquired from StemChecker database to identify colorectal cancer subtype

Genes (84): SERPINH1, HNRNPAB, SEPHS1, GSX1, LEFTY1, KRT8, SACK1D, PPAT, RPS24, TPX2, EIF4A1, CCNC, SET, SNRPF, ZNF43, LAPTM4B, PITX2, LDHB, LIN28A, ELOVL6, HSPA4, HDAC2, GNL3, PSMA2, IMPDH2, LRRN1, TUBB, MAD2L2, RPL24, SEMA6A, GJA1, IDH1, KPNA2, CYP26A1, MTHFD1, PSMA3, NASP, CRABP2, ZNF117, KIF4A, SMS, DDX21, RSL24D1, PSIP1, ACTC1, ZNF257, SLC16A1, AURKB, TK1, DSG2, EPRS1, RPL7, CCNB1, MTHFD2, PODXL, GDF3, ARL5B, NANOG, KRT18, GAL, CRIPTO, CALU, SFRP2, NPM1, FABP5, RPLP0, POU5F1, CCT8, SSB, CACHD1, TNNT1, SRSF7, JADE1, RCC2, HMGB2, NME2, BRIX1, RPL6, CRABP1, MGST1, PTTG1, IFITM1, RPL4, HMGA1
Column: 13287_2022_2913_MOESM2_ESM.xlsx-工作表2-Unnamed_3
Caption: Firstly, we recruited **2**  Additional file 2. Table S1. The twenty-six stem gene sets acquired from StemChecker database to identify colorectal cancer subtype

Genes (17): PLP1, SEPHS1, POLR3G, VSNL1, VRK1, AK3, DUSP6, GAL, DPPA4, FRAT2, PROM1, RNF138, FAM162A, POU5F1, LEFTY1, MYO10, PSIP1
Column: 13287_2022_2913_MOESM2_ESM.xlsx-工作表2-Unnamed_4
Caption: Firstly, we recruited **2**  Additional file 2. Table S1. The twenty-six stem gene sets acquired from StemChecker database to identify colorectal cancer subtype

Genes (52): TRMT13, POU5F1, CRIPTO, LIN28A, PUM2, FOXH1, RFWD3, DNMT3B, DPPA4, STAT3, LEFTY1, GATA6, NANOG, PODXL, RESF1, TRMT1, USP44, AFP, CBL, ZFP42, TENT5B, ACVR2B, SOX2, MARVELD2, FAM199X, HAND1, UGP2, B3GALT5, FAM124A, TERF1, DMKN, TRIM71, NDUFAF7, CD9, GJA1, G2E3, CD24, UFM1, ZIK1, NT5DC1, SOX1, NANOS1, LIFR, MAN2A1, FOXD3, SOX17, PUM1, IL6ST, UGT8, MGST1, GDF3, TCF3
Column: 13287_2022_2913_MOESM2_ESM.xlsx-工作表2-Unnamed_5
Caption: Firstly, we recruited **2**  Additional file 2. Table S1. The twenty-six stem gene sets acquired from StemChecker database to identify colorectal cancer subtype

Genes (323): CDKN3, MRPS2, HELLS, IARS1, NDUFS2, EMC8, SMC4, MRTO4, TRIP6, RPL22, TERF1, NIPSNAP1, RPA2, HNRNPK, MAD2L1, RRM1, CCNB2, SNRNP40, CKS2, BTF3, VBP1, NUCLEOLIN, ATP5PO, NDC80, NONO, RACGAP1, HMGB2, NCAPH, MRPL13, PDCD2, ERP29, YY1, CDK4, KGD4, RPA3, KPNA2, AMOTL2, PSMD14, ELOVL6, DLAT, PRPS1, MRPS18B, ATP5PF, EIF2S3, RPL10A, MYBL2, KRAS, ENO1, PCNA, KIF22, CCNA2, SQLE, PUS1, COQ3, OTX2, DTYMK, HMGN5, RAD23B, GLO1, RPS23, TGIF2, TRIP13, PARP1, PRIM2, SNRPA1, EEF2, GART, KIF4A, DNMT1, POLR3K, CDCA3, MCM2, UTP18, LYPLA1, MTHFD2, KPNA6, BANF1, TOP2A, PHB1, SUMO1, GTSE1, BUB1, TCF7L1, PA2G4, SET, RAB34, ECHS1, AURKB, CYCS, POP7, MCM7, SNRPA, FH, NLN, ANP32E, XRCC5, EBNA1BP2, SMC2, RPL27A, NDUFB7, BUB3, GSPT2, KIF23, MRPL39, JPT1, PSMA5, GEMIN6, TTK, PABPC1, CCT5, RUVBL2, TP53, MRPS17, EXOSC7, EIF2S2, RRM2, SEPHS2, SLC16A1, GLDC, EIF3L, STOML2, PSME3, YAP1, TEAD2, CCND2, TIMM13, CTNNA1, CDC34, SRSF10, MRPL16, EIF4A1, ADH5, G3BP1, PSMB5, CHEK1, MRPS28, WDHD1, NDUFB10, MRPL4, CDC6, CBX3, U2AF1, FGFR1, POLR2F, EIF4B, RPS12, NUP107, TIMM8B, NIFK, PRMT1, UBE2V2, IPO9, TIMCC, EIF3I, CTSC, ABCB7, CSRP2, DLGAP5, PLK1, PPM1G, HSPA9, RCN2, DPP3, CKAP2, CCNC, SOX2, SLC2A1, ZNF22, PHF5A, RUVBL1, ALDH7A1, PDHA1, VRK1, HAUS1, EIF3K, UQCR11, CDCA8, LSM10, SINHCAF, EXO1, BLM, RPS16, BCAT1, SLC25A5, NCBP2, HADH, CKS1B, DAP3, CHAF1A, MCM3, MYC, THOC3, MRPL12, WDR77, COX5B, DDX18, HDAC1, RPP40, SNX5, RPS19, SPAG5, LSM2, DBF4, WBP11, GNA14, GNPDA1, DEK, CDCA5, MRPS30, MAPK13, PSMA7, LSM4, ETFA, CCND1, CRABP2, ORC1, TCOF1, AURKA, MID1IP1, DARS2, NOP2, APEX1, FBL, HNRNPAB, MRPL37, NTHL1, PSMB6, RPSA, NHP2, KIF11, BIRC5, WEE1, NCAPD2, POLE2, EIF4EBP1, CDC20, PIPOX, MSH2, LMNB1, NOP10, TIMM8A, BRIX1, NDUFA11, BUB1B, MCM5, EEF1E1, SSB, RPS5, HSPA14, EIF3A, CHEK2, RAD18, PLK4, HAT1, NME4, UQCRH, NDUFAB1, FDPS, NME2, UBE2G1, RPS8, SNRPD1, RCC2, RPL13, CLPP, ADSL, MTF2, NUSAP1, CSE1L, ACAD8, HSPE1, PHC1, LSM5, CDC7, SS18, NT5DC2, RNPS1, FARSA, CDKN1C, NDUFA9, RFC3, PPP4C, PDPN, GJA1, RCC1, SERPINH1, GMNN, TIMM44, ZIC3, PRDX1, SDHC, POLD1, NDUFB8, E2F3, NIP7, PRIM1, HNRNPL, TCF19, RPS27, CISD1, GNL3, NASP, MCM4, PDIA4, EIF6, CDCA7, STIP1, PROM1, KIF20A, XPO1, CCNF, NEK2, NAP1L1, TMEFF1, MRPL15, DHX9, ALDOC, RPS3, HNRNPA1, SDHD, UGDH, MRPL11, BAX
Column: 13287_2022_2913_MOESM2_ESM.xlsx-工作表2-Unnamed_6
Caption: Firstly, we recruited **2**  Additional file 2. Table S1. The twenty-six stem gene sets acquired from StemChecker database to identify colorectal cancer subtype

Genes (18): NAP1L3, MEST, MBOAT2, CRISPLD1, MAGED4, CEP70, CLGN, ADGRA3, LAPTM4B, KDM5B, DHFR, CD200, EPDR1, IFT81, CARMIL1, BEX1, AIG1, CCDC34
Column: 13287_2022_2913_MOESM2_ESM.xlsx-工作表2-Unnamed_7
Caption: Firstly, we recruited **2**  Additional file 2. Table S1. The twenty-six stem gene sets acquired from StemChecker database to identify colorectal cancer subtype

Genes (113): LGALS3BP, HSPD1, KDM5B, DVL3, CARMIL1, ZNF70, TBL1XR1, BIVM, IPO5, CCDC34, ZMYM4, TP53BP1, CMTM4, MMUT, PDE1A, DUT, SV2A, MAGED4, ACY1, EPM2AIP1, NRIP1, ZNF326, AIG1, PRDM16, ZNF334, PAICS, CUTA, ANGPT1, MAP3K20, ZNF135, TIMP3, CLGN, HELLS, TPR, NEK1, RTL6, SEH1L, TSLIG3A, ALDH18A1, NENF, EIF4E, DRC8, PNN, PHYH, B3GALNT1, DHFR, ZNF470, PBX1, LRP6, PAPSS1, ATP2C1, LAPTM4B, RXYLT1, GSTA4, BBX, TSC22D1, UTP20, OBSL1, CRISPLD1, DPY19L3, TRO, ZNF667, MICU3, NDN, PLEKHA5, EPDR1, EHBP1, IFT81, TMEM9, GSTM1, PPIL4, PTPN11, PHGDH, MEST, ADGRA3, MNS1, PKP4, DSCC1, ELN, NUCKS1, ROBO1, SERPING1, FZD7, TSPYL5, PIGF, BEX1, GTF2H2, CXXC5, AHI1, BAALC, NSD2, ZNF410, GPAM, GOPC, RAB7B, ZNF85, ANKRD10, CHCHD3, RHOBTB3, SELENOP, SPAG9, MBOAT2, RLIM, CEP70, NAP1L5, RBBP8, GOLGB1, MEIS1, NAP1L3, PKD2, SLC2A10, CD200, SMAD5
Column: 13287_2022_2913_MOESM2_ESM.xlsx-工作表2-Unnamed_8
Caption: Firstly, we recruited **2**  Additional file 2. Table S1. The twenty-six stem gene sets acquired from StemChecker database to identify colorectal cancer subtype

Genes (89): DYNLT5, SSBP2, ITGA9, HBG1, ATP8B4, SPINK2, ANGPT1, B4GALT6, ANKRD28, SCN3A, MEST, CRISPLD1, HOXA9, PDZD2, LAPTM4B, WDR49, MEIS1, DPPA4, ADGRG6, PDE1A, CPXM1, DNMT3B, DPY19L2, C1QTNF4, BSPRY, VWDE, FLT3, GATA2, ZNRF1, RIPOR3, AGBL3, MPL, MLLT3, RAPGEF2, BEND4, ETV6, METTL3, IGLL1, HLF, DDX17, CRHBP, LMO2, PTPRD, HTR1F, P2RY1, SAMD13, GUCY1A1, NPR3, GNA15, AREG, SLC22A16, STT3B, MSRB3, CHRDL1, CDCA7, COL24A1, STARD9, PPM1H, MYB, MPO, BAALC, SOCS2, PROM1, MPPED2, SLC2A5, SCD5, MYCN, ABCA13, CHST13, LUC7L2, DLK1, CD34, MCTP2, DSG2, MSI2, MBOAT1, MYO5C, TARDBP, SLC25A27, ANKRD10, NAP1L3, RRAGD, KIT, DEPTOR, MAP7, ZNF711, CDK6, SLITRK4, PAN3
Column: 13287_2022_2913_MOESM2_ESM.xlsx-工作表2-Unnamed_9
Caption: Firstly, we recruited **2**  Additional file 2. Table S1. The twenty-six stem gene sets acquired from StemChecker database to identify colorectal cancer subtype

Genes (823): SPAG16, CANT1, SPATS2L, FAM124B, FOCAD, H2AZ2, ATXN10, ZNF189, NANOG, PLCH1, HMGB3, APTX, H2BC12, PRMT5, TMEM135, ETS2, ASAP2, ABCC1, PLEKHA5, IFT70A, ROBO1, LSM5, RSL1D1, TCAF1, DYNC2LI1, MYCN, AKR1A1, MPG, TP53BP1, LDAF1, CDK2AP1, GAB2, BEX1, LRBA, PKP4, UNC119B, TIE1, ANKRD6, SMAD1, ARHGEF17, ATP6V0A2, TMEM254, TMED3, DEPTOR, SMARCA2, SMIM8, ITGAV, SOX12, ZNF654, ACTR8, SCARB2, ESRRG, HOXA5, LIMA1, AHCY, C2orf68, HSDL2, SERPINE2, GATA2, NR1H3, MAGEF1, ATXN7L3B, ISYNA1, AKR7A2, PSMA6, SPART, EGR3, CPA3, PAFAH1B3, C2CD2, TRIM5, BLMH, JRKL, PROM1, SNRPD1, BZW2, GGH, BCL9, MAP7D3, STAC, MTF2, SLC25A13, SLC2A5, PTPN11, PRDX4, MSRA, RSL24D1, SCARF1, PDGFC, HYI, ZNF232, DBN1, SIRT5, PXDN, HHEX, NDUFS4, DDAH2, PHB2, NME1, MRPS27, PML, GPM6B, ZFTA, ERCC1, PRDX1, IGFBP7, CFAP298, POGLUT2, NUFIP1, ATP9A, IL12RB2, MTHFD2L, NREP, ZNF529, H4C5, UBE2E1, RBPMS, AP4M1, SCD, THG1L, FARP1, TNFRSF21, STAT5A, DAPK1, DSG2, ANKS1A, ZNF423, APEX1, MANSC1, MSRB2, HSD17B12, IFT46, GMPR2, RPGRIP1L, ERLIN2, IPO7, DENR, BICD1, SEPHS1, PEX11A, ITGA9, GAR1, SQLE, TXNRD3, NDUFAF1, SCML2, FADS1, ISOC1, HOXA10, GSTA4, HOXB5, TEX30, GPSM2, C1QBP, CCT6B, CETN3, BEX4, SELENOP, MRPL57, ACOT13, HNRNPAB, ANGEL1, AMACR, F2RL1, ERG, SCHIP1, HSPB1, ADA, KLHL23, JADE3, CDC42BPA, VPS35L, NHP2, BTBD3, YWHAE, SOX4, ATP5MC2, WDCP, CEP70, ERGIC3, NBEA, RNF144A, SPRED2, PHB1, SALL2, RABGAP1, COQ7, SLC39A14, FLNB, PGAP1, CCDC121, PPFIBP1, SLC19A2, VAV3, CD164, KCNJ16, PLAG1, NASP, ERCC8, AK2, KIT, ERMP1, ALG3, PDGFD, RNF8, TRIM24, ICA1, NPTX2, WWOX, LXN, FBXO11, PDE1A, IGLL1, TRIM16, EMCN, RALA, CERS6, TP53I3, AREG, PAICS, TRIM32, LIMCH1, GBE1, PIGF, OSBPL1A, DRAM1, ITM2C, LAMC1, TSPYL5, CTNNA2, TNFRSF1A, MLF2, CDH2, HACD3, TNFSF4, PHYH, INTS13, KDM1A, SUOX, SH3BGR, MFAP1, ADGRG1, EIF6, SDCCAG8, ZNF444, TMEM45A, GCNT1, GPATCH4, MPV17, FBN1, HOXA9, MRPS33, CAPRIN1, CRYGD, FNBP1L, HPF1, GALNT2, MYO5C, P2RX1, PLCB4, ARHGAP5, MAB21L2, ACADM, CACNB2, PHTF1, ADCY3, TFEC, EXD2, NEK3, ERLIN1, ZKSCAN4, H2AC19, JPT2, TESMIN, COA3, FLT1, TBC1D16, FGGY, ARHGAP29, ATP8B4, FUBP1, PHGDH, PRRG1, DDT, CARMIL1, PGAP2, TM7SF3, PLXND1, GSTP1, MECOM, CDK4, ST3GAL6, ECI2, MEST, HMGA2, MDH2, ESD, TXN, TEK, ARL3, OBSL1, GPRASP3, TAOK3, PON2, GNAI1, DDAH1, COX15, RXYLT1, ELK3, ZSCAN9, GNG11, ZNF184, EHBP1, LRRC41, GRB10, USE1, TTC28, TM4SF1, GNA15, LMAN2L, TRAF3IP2, PPM1F, SLC2A10, ARHGAP22, EHHADH, TFPI, CTPS2, MSH6, PPP2R3A, HMGCS1, SPRY1, EGLN3, RAB40B, FAM117A, IL18, ARHGAP32, AKR1C3, GALNT7, SLC39A8, MRPL16, UFC1, PIK3R3, BACE1, KLHL9, PFAS, METTL13, PLCXD1, PUS7L, SH3BP4, BTBD8, FXR1, CLNS1A, TRMT112, ATP1B1, HOXA4, ATP7B, GSPT2, BMAL2, ROBO3, RDX, B3GNT2, MCFD2, CPLANE1, BCL2L2, ALDH18A1, DYNC2I1, STX3, SCCPDH, ASPH, TNRC18, DOCK1, HDGFL3, CAND2, DMAC2, VRK2, CCDC6, MYL6B, HLF, PRKCSH, ASB13, RNF2, PLS1, SPIN1, HOXA2, LDLR, SPATS2, HHAT, PLS3, COL4A5, LSM2, TPD52L1, TOX, NFYB, ZSCAN31, MCTP1, SC5D, MIS18A, USP22, CD200, NPM3, LGALS9, CHRDL1, CYTL1, LRRC1, CRIM1, SEPTIN11, HSP90AB1, ADGRA3, H2AC11, DHCR24, SPIN2B, IPO5, TCF12, MTMR2, IL1B, NME7, ZNF219, ING4, ETV6, PFN2, EHD2, FHL1, RMND1, EREG, NQO1, CCND2, JAKMIP2, NAALAD2, NUP62CL, TPRKB, MAP4K3, GUCY1A1, BSPRY, EIF2D, PKD2, KDM5B, ANAPC13, RCN1, MERTK, NOTCH1, DCTPP1, ADO, EID1, RPP40, SRBD1, TOGARAM1, CXCL10, NDN, HMGA1, ARL2, MACROH2A1, GCSH, ACKR3, MAP7, C11orf71, TRIP6, SERPINI2, MPZL2, THYN1, CASP2, GTF2I, PHLPP1, UNG, WDR5B, ANKRD46, PLAGL1, LAPTM4B, CYFIP1, UQCRB, MRPL15, TMEM220, TNS3, GGCT, SPIDR, SPINK2, ME3, AAR2, E2F6, RHOBTB3, EOGT, MLLT3, TARS1, ZNF248, SCN3A, HSD17B8, CAVIN1, PIGP, RAB38, BST2, ZBED4, MGST2, ZMYM3, CSTF2T, LRP12, TRAPPC6A, JUP, XBP1, ACACA, FABP5, PLA2G4A, NFE2L3, TMEFF1, FXYD6, DPF2, POLD2, MYCT1, TSPAN3, CLGN, ALDH7A1, FZD7, KLHL3, MAGI2, NME2, MANEA, ZMIZ1, OCRL, TCF7L2, MMRN1, SMARCA1, H1-10, EFHC2, LOX, ARMCX1, DNPH1, VGLL4, ZDHHC4, TRPV1, GLCE, AASS, ENO1, MRPS28, FKBP9, CENPO, ASB9, ETV5, B4GALT6, POLR3G, RAB13, USP39, SATL1, FPGS, DPYSL3, ESR1, ADPRM, MPPED2, SMYD3, PRSS3, MGMT, MRS2, CD99, TSC22D1, MPDZ, COL5A1, C1QTNF3, NOTCH3, PPIP5K1, PAQR3, BCAT1, MYB, TMSB15B, ACP6, ERG28, MYO18A, KIAA0753, FSCN1, GSTM5, EXOSC4, CRELD1, JCAD, EPHB4, FAT4, PALS1, MBOAT7, UCHL1, HADH, TCEAL9, ZNF629, ELMO1, ADGRA2, GFRA1, MYOZ3, BCKDHB, CPT1A, CLDN10, ZNF710, CYP51A1, DPPA4, CLCC1, SNRPF, UNC13B, DST, APIP, SSBP2, SEC63, GPATCH2L, H2AC18, SYPL1, MN1, DPY19L4, GUCY1B1, NBL1, PLOD2, IMPDH2, ZNF22, EMP1, PGRMC1, ZNF671, ATP2C1, PTPRD, NEDD4, BBS10, TRIM68, NAP1L3, IQGAP2, CTDSPL, FAIM, HPGD, ANGPT1, PEX12, RBMX, DHRS4, BAALC, TMEM38B, EMID1, TCEAL4, UCK2, SCN9A, FSTL1, NF1, FAHD2A, PIP4K2B, REPIN1, TSPAN2, SERPINB6, PDZD2, HMGCR, STMN1, CDCP1, SERF1B, PBX1, SLC35F2, HPRT1, MYO15B, FANCF, SPTLC2, ADH5, SMARCC1, OR5T2, UBE2E3, SOCS5, H1-3, ZNF281, BAHCC1, ZNF470, GATM, NUDT11, ANKMY2, AVEN, MED20, CEP41, PLK2, ABHD10, FZD6, VWA5A, PRKCI, ZBED8, MAGED2, EI24, TSPYL4, KATNBL1, AAMDC, TUBGCP4, GANAB, FANCL, RPL41, CCT2, RIPK2, DNAJC12, LZTFL1, DKC1, FLT3, DLG4, ZKSCAN7, POLR3D, TOM1L1, AGPS, ALCAM, SLC7A8, MAT2A, LHFPL6, SERPING1, HIBCH, ANKRD28, SPP1, PAWR, DUSP10, THSD7A, ADGRG6, CEP83, TARBP1, MREG, FRMD4B, SLC35G2, CCNG1, KCTD3, TGIF2, IFT81, ZSCAN26, PLSCR4, MEIS1, TXN2, G6PC3, H2AC8, LAMP2, SYNGR1, ABCG1, MIF, STAU2, GYG2, DNMT3B, GRHPR, KANK1, MPL, VASH2, SCMH1, FAM234B, PIGN, RPL10L, BEX3, NYNRIN, LYRM1, DUSP14, CDK6, LDB2, CEP170, ORAI3, HOPX, H2BC5, GABPB1, NENF, IGF1R, BCL11A, AHCYL2, COX11, PRSS2, ALDH1A1, H2AJ, MRPS18C, TCEAL1, C1orf54, SDHAF3, EEF1AKMT3, IMPACT, TIMM9, ALG9, CRHBP, RHOBTB1, HTR1F, SOCS2, RCBTB1, DNAL4, PLCB1, ZKSCAN1, SPRY2, ZNF609, VPS8, STK32B, CXCL3, NIPSNAP1, C10orf95, DOK4, LDLRAD4, NPR3, MPZL1, H3C4, MLC1, C1orf216, ARHGAP33, CFH, FAM216A, RRAGD, ZNF835, DACH1, TMEM97, HINT1, TBC1D8B, TOMM34, ZFAND1, EXTL2, RBM12B, CBFA2T3, LYRM4, PPM1H, EXT2, FKBP4, GTF2H5, ZNF606, RPRD1A, STON1, RBM7, PPP1R26, SEMA6A, CCNB1IP1, RERE, PAIP1, MYH10, HACD1, CD34, IMPA2, PINLYP, NRIP1, BCORL1, MMUT, SRI, LUZP1, PPAT, NT5C2, WASF1, CALCRL, REC8, MRPS18A, PCCA, F2R
Column: 13287_2022_2913_MOESM2_ESM.xlsx-工作表2-Unnamed_10
Caption: Firstly, we recruited **2**  Additional file 2. Table S1. The twenty-six stem gene sets acquired from StemChecker database to identify colorectal cancer subtype

Genes (101): BSPRY, NREP, CACNB2, FBN1, PLCB4, NPTX2, SELENOP, IL12RB2, NAP1L3, SOCS2, NPR3, GUCY1A1, KRT18, PLS3, DPYSL3, HOXA10, MEST, MECOM, HOXA9, POGLUT2, IL18, CD34, MYB, DDAH2, ERG, HOXA5, ALDH1A1, F2RL1, MYH10, RBPMS, ARHGAP22, CRYGD, SERPINE2, TFPI, THSD1, PAWR, EXTL2, MDK, PKD2, FHL1, PLOD2, NUDT11, TARBP1, EFHC1, SH3BP4, FSTL1, MAP7, B4GALT6, GNAI1, EHD2, ISYNA1, JADE3, HACD1, IGLL1, DPPA4, NYNRIN, EGFL7, CPA3, NRIP1, HLF, FLT3, IMPDH2, SSBP2, KIT, SCHIP1, ANGPT1, BAALC, PROM1, TNFSF4, MLLT3, LAPTM4B, CRHBP, MYCN, NDN, ADAM28, ANKRD6, AKR1C3, ME3, TXNRD3, SV2A, CCNB1IP1, TRIP6, CLGN, MEIS1, SERPING1, NPDC1, DEPTOR, SPINK2, BTBD3, DNMT3B, MYO5C, HSPB1, ATP9A, BEX3, FANCL, GATA2, PLSCR4, DSG2, MPL, HMGA2, ITM2C
Column: 13287_2022_2913_MOESM2_ESM.xlsx-工作表2-Unnamed_11
Caption: Firstly, we recruited **2**  Additional file 2. Table S1. The twenty-six stem gene sets acquired from StemChecker database to identify colorectal cancer subtype

Genes (59): STC2, ADAM12, PENK, HMCN1, CXCL12, VGLL3, LUM, ITGBL1, IGFBP3, OLFML3, COL1A2, GLT8D2, PPP4R2, FOXD1, TAGLN, COL6A3, TRHDE, WNT5A, ADAMTS1, THBS2, GALNT5, TNC, PRRX1, POSTN, ISLR, DCN, HAS2, ENPP2, SLC16A4, NID2, TWIST1, PAPPA, SULF1, PRR16, RARRES1, ALDH1A3, FST, ADAMTS5, CEMIP, GATA6, HAS1, COL6A2, PDZRN3, GREM1, CYP1B1, HOXC6, CDH11, LOXL1, SNAI2, PDGFRA, FGF2, IL1R1, COL3A1, COL12A1, COL1A1, PLPP3, PITX2, SOX9, COL6A1
Column: 13287_2022_2913_MOESM2_ESM.xlsx-工作表2-Unnamed_12
Caption: Firstly, we recruited **2**  Additional file 2. Table S1. The twenty-six stem gene sets acquired from StemChecker database to identify colorectal cancer subtype

Paper: PMC9185878 (part 1 of 3)
